Paper: PMC11956947 (part 4 of 5)
Source: Rummagene, which extracts columns of genes from supplementary tables. Genes are given as human symbols even where the study used another organism, and not in the table's order.

Column: media-4.xlsx-C_GSEA_gene_sets-WP_TRYPTOPHAN_METABOLISM
Genes (33): AHR HADH KYAT1 IDO2 GOT2 IL4I1 ALDH2 ALDH8A1 ASMT KYNU IDO1 ECHS1 KMO KYAT3 AFMID HAAO DLD AANAT STAT1 AADAT ACAT1 CYP1A1 CAT INMT DDC AOX1 TPH1 AOC1 TDO2 TPH2 GCDH ACMSD MAOA

Column: media-4.xlsx-C_GSEA_gene_sets-REACTOME_KEAP1_NFE2L2_PATHWAY
Genes (125): PRDX1 CCL2 NQO1 PSMD6 UBC PSMC5 PSMC3 ABCF2 PRKAA2 TKT DPP3 CUL1 BTRC NFE2L2 BCL2 RPS27A PSMA2 EIF2AK3 AREG PSME4 PSMB6 PSMB10 PSMD7 PSMB5 GSTA3 SOD3 PSMC2 UBB MAFG KEAP1 PSMB4 AKT3 BCL2L1 PSMD10 CDKN1A GCLC PRKCI MUL1 UFD1 SESN2 PSMF1 UBA52 TXN PSMD11 SLC7A11 PSMB7 PRKCD PSMA1 SESN1 UBXN7 PSMD5 GSR PSMB9 PSMD12 PSMD4 PSMD8 PSME1 EGF SRXN1 MYC CSNK2A2 SKP1 PGD PSMA4 PALB2 HMOX1 PSME2 PSMB3 NPLOC4 AMER1 PSMC6 BACH1 PSMD2 CREBBP PDGFA MAFK PSMD13 PSMA5 SKP2 AKT2 TRIM21 ABCC1 EP300 SEM1 TXNRD1 PSMA7 PSMC1 CDKN2A CUL3 GCLM PSMA3 RBX1 GSTA1 GSK3B PSMD1 VCP SP1 NOTCH1 PSMB11 PSMB8 MAP1LC3B PSMB1 ME1 PSMD14 PSMD3 ATF4 PSMD9 NFKB1 PSMC4 ABCG2 CSNK2A1 BRCA1 IDH1 TALDO1 PSMB2 PSMA6 G6PD FBXL17 ABCC3 PSME3 AKT1 RELA PSMA8 SQSTM1 CSNK2B

Column: media-4.xlsx-C_GSEA_gene_sets-REACTOME_NUCLEAR_EVENTS_MEDIATED_BY_NFE2L2
Genes (96): EGF PSMA1 PSMD11 MAFG PSMA2 PSMB1 RPS27A GCLC BACH1 PSMD3 ATF4 SOD3 PDGFA G6PD GSTA3 UBA52 PSMA7 PSMB6 HMOX1 MYC GSK3B EP300 SQSTM1 UBC PRDX1 CREBBP PSMB4 UBB ABCF2 PSMD14 ABCC3 SP1 PSMD12 PSMC5 PSMC6 PSME1 NQO1 ABCC1 PSMB8 PSME2 RBX1 PSMB2 BTRC NFE2L2 NFKB1 PSMA6 PSMD13 PSMD4 PGD GCLM PSMB9 PSME3 PSMB10 PSMB3 PSMC2 CCL2 SLC7A11 TXNRD1 IDH1 NOTCH1 SRXN1 PSMC3 PSMD6 SEM1 CDKN2A PSMC4 PRKAA2 PSMD8 MAFK PSMD9 PSMB7 BCL2L1 CUL1 BCL2 ME1 TALDO1 PSMD2 ABCG2 KEAP1 GSTA1 PSMD1 TKT SKP1 PSMD5 TXN RELA PSMC1 PSMA4 PSMA3 PSMF1 GSR PSMD7 PSMD10 PSMA5 AREG PSMB5

Column: media-4.xlsx-C_GSEA_gene_sets-REACTOME_NFE2L2_REGULATING_ANTI_OXIDANT_DETOXIFICATION_ENZYMES
Genes (19): NFE2L2 NQO1 TXN SLC7A11 GSR GSTA1 GCLM BACH1 PRDX1 GCLC HMOX1 MAFK GSTA3 CREBBP SRXN1 ATF4 EP300 SOD3 TXNRD1

Column: media-4.xlsx-D_Full_melanoma_cell_states-Neural_Crest-like
Genes (656): USP4 CANX WWTR1 WLS CPD RBM5 FAM3C SLC4A7 FKBP14 ACOT7 SEMA3B MEF2C CAPN2 STAT1 SPCS3 PPP1R18 PRKACB SDF2L1 RNF213 SYT11 PON2 GOLIM4 ERLEC1 CREB5 SRPX NMT1 EIF4G2 PPIB STT3B MRPS6 LPP ANKRD10 TAGLN2 SORCS1 ELK4 ZMPSTE24 ELK3 FRMD4A SRSF11 SLC20A1 RCN2 NFE2L3 SKIL DAG1 PDIA4 THBS2 ACTN4 HSPA13 TNFRSF19 PCDH9 TNFRSF12A CCPG1 ITPRIPL2 TEAD1 GAA DLGAP4 RCAN1 ITGA1 PRCP EFS MAGED1 AAK1 HDLBP RHOB RBMS1 MMP14 ARPC1B PDLIM3 S1PR2 S100A11 AEBP1 CD109 RCN3 EIF4G1 PRICKLE2 UBXN2A SNX22 NUCB1 GANAB PPFIBP1 NF1 TMEM178B TIA1 MANF AKAP6 IQGAP1 DDR1 IFI44L TRAM2 ANXA2 IFNGR2 TAOK1 ABHD2 UBE2Z FLNA TIMP1 COL9A3 ZC3HAV1 PEG10 CALR TUSC3 FZD6 SLC20A2 DNAJC3 SUN2 SPARC RND3 GPC1 TFAP2C C1R TMEM87B JUND VEGFA RDX ARHGEF2 FSTL1 SREBF2 HS2ST1 BZW1 MACF1 DYNLL2 SH3GLB1 ASPH ANXA1 SLC5A3 CDK6 LRP12 FKBP9 CEMIP2 SPTBN1 CDH19 LTBP3 RNASE1 S100A6 PDGFA STT3A IER3 ROCK2 VMP1 UGGT1 CALU MYLK MMP15 ECM1 PACSIN2 ALDH1A3 ITGA2 PTPRZ1 ATP13A3 CHD9 EHBP1 SPRED1 NAV1 CD9 PLAUR AKAP13 GALNT2 LMNA SPPL2A COPB1 UVSSA CAVIN3 GNG2 RPN1 SSR1 PGM3 COL1A2 PLXNB2 LAMA4 CSNK1E SERINC5 MOB1A PJA2 EHD1 SACS PAM AGO3 SCN9A REEP3 GOLGA2 TEX261 ASAP2 PSAP FCRLA GNAI2 RRBP1 PSMD14 CUX1 HIVEP3 NCKAP1 NUP58 FN1 SIPA1L2 HOMER1 ADAM23 SGCE TANC1 HYOU1 RUNX1 ACER3 LIMS1 CEP350 SMC4 KIAA1755 MEF2A ITPR3 FADS2 TRIP12 HLA-A CMTM6 FHOD1 IGFBP5 MAP1B CADM1 DPYSL2 PIEZO1 GLB1L AGO2 CELF1 CHST6 PLPP5 NUCB2 PRKAR1A WSB1 C1S IDS NEDD9 MSL1 MAPK6 ZBTB20 DYNLT3 ITGA3 TSC22D1 ENC1 UBR4 SDF4 COL4A2 AMOTL1 B2M C6orf62 LOXL3 PURB DLC1 LMO4 SH3BGRL3 IFI44 ENO1 ITGB8 COL6A2 POSTN LMF2 TCF12 DCBLD2 GNAS TRIM9 USP53 BPNT2 MMP16 NIBAN1 DTX3L MARCKS PLAT GPR155 VRK2 PARP9 HSP90B1 CSPG4 CC2D1A ZMYM2 SPATA13 UHMK1 GAS7 MAP3K2 PLXNA3 BTBD3 GNAI3 SERPINH1 NT5E COL12A1 DNAJB11 CCN2 MYO9B PLEKHA4 LASP1 LTBP1 ENDOD1 IGFBP3 TPM1 ITGAV PTGFRN ADAM17 ABL2 ATP2B1 LEF1 GALNT7 CEP97 PLEC ARHGEF26 PDIA6 MYEF2 CD58 PPP1CB MCL1 PHLDB1 TNRC6B SKI ZDHHC20 LAMP2 AIDA NPTN OLFML3 FKBP10 XBP1 ITGA6 QKI SDC3 FRMD6 DDX17 PSD3 CAPZA1 DBNDD1 CD82 CLSTN1 KCNMA1 PSMD1 KCNN4 CCND1 GLS GOLM2 USP34 HSPG2 CLTC TMEM132A VWA1 LPCAT2 CTSZ CD151 IL1RAP TGOLN2 GULP1 NCOR2 ITIH5 HSPA5 HIF1A BMP8B SELENON BCAP29 LAMB1 EIF4G3 XAF1 B4GALT6 AFAP1L2 RGS16 ZBTB7A ACSL3 NID1 COL6A3 FLRT3 NXPE3 TNC ATP1B3 TXLNA PRSS23 PTP4A1 MYL9 TENT5A CAVIN1 UBA1 ATP2B4 CTSB ZRANB2 SCARB2 COL18A1 MFSD6 TM9SF3 VGLL4 COL16A1 RHOC YWHAZ TMEM248 CLASP1 SEMA3A JMJD1C CCDC14 GABBR1 SMURF2 SHROOM4 GLG1 CTSC STARD13 CREB3L2 PTP4A2 RAB31 TANC2 COL4A1 SMG7 ABCA1 COL8A1 TIMP3 ACVR1 PTN GNB1 NGFR PLPP1 CDC50A DDX5 HLA-B WIPF1 APLP2 PCOLCE RBMS3 COL5A2 UBXN4 SH3BP5 MICALL2 APP DST ADAMTS1 TOR1AIP2 NTM SERPINE2 PLOD1 IGSF3 S100A4 SLC16A3 SHC1 MICA SPATA6 EXTL2 PLOD3 ACAP3 VCAN RTN4 HP1BP3 EMP1 ITPRID2 COPA MCAM KDELR2 ITIH6 PDIA3 CKAP4 CLIC4 COL6A1 CGGBP1 CDH2 ITGB5 ENPP2 LGALS3BP LAMP1 TTL SH3KBP1 ZC3H13 PLCG2 PARP14 CYBRD1 CDCP1 PRNP ADGRE5 ZNF827 SLC39A7 MOXD1 FAM78B MAP4K4 ACTN1 FIGN ESYT2 DNAJC10 CHPF BAZ1B SLC17A5 PARP4 DNAJB9 TACC1 MRC2 NFAT5 FRMD8 DYNC1I2 EMC1 ROBO3 DNMT1 LMAN1 ARHGEF12 STX16 MAGT1 PTPN14 MBTPS1 FNDC3B PRRX1 SFT2D2 DPY19L1 ST6GAL1 MYH9 EXTL1 MYDGF NRP2 TRPS1 SEL1L YWHAG SEMA3C TPM4 MAF ECE1 TAPBP TMEM47 SURF4 NUFIP2 FNDC3A SEC24D ADGRG6 PLOD2 BIRC6 FLNB IFNAR1 CCNL2 ITGB3 BACH1 SLC43A3 STK17A AGRN EHD2 RECQL LGALS1 SLFN5 SGCB ARFGAP3 EXT2 TYMP ZNF148 TIMP2 RCN1 EIF3J XYLT1 ITPR2 PHLDA2 CBFB PAQR8 PGM2L1 LSAMP SMPD1 SEMA3D S100A10 AHNAK PMEPA1 NCAM1 CDC42 ZFHX3 SCRG1 CNP GRB10 ACLY CNIH3 PDLIM5 ITGB1 SHC4 EPRS1 ARF4 MAP4 UGDH IQSEC1 DCSTAMP RPN2 KPNB1 IFI6 CEBPB CMTM3 APOD MAGEC2 SEC61A1 ZFP36L2 BIRC2 SRGN HLA-C SH3PXD2A DHCR24 JAG1 KATNAL1 ARHGAP5 SRGAP2 KDELR3 CD276 FURIN FXYD5 A2M TMEM45A P4HA2 ADARB1 CLCN3 KMT2A NES EMILIN1 SEC31A ANKRD11 UTRN RNF19A SLC38A10 AKAP11 TMX4 PAFAH1B2 SQLE POGLUT3 MAN1A2 ZCCHC24 WDR82 CNN3 ROBO1 CAMK2D TUBB SHTN1 PKM P4HB SH2B3 FREM2 KIRREL1 TGFBI SLC22A17 MAN2B2 COL15A1 AXL QSOX1 LENG8 PREPL ACTR2 P4HA1 S100A16 TRAM1 MGP NAB1 MESD PPM1M MIA SEC22B SNRNP70 UBA6 EDEM3 RRAS LYPD1 PITPNB CLDND1 CLEC11A LAMC1 SLC25A37 YAP1 NFIC LRP1 ZYX CAP1 GFPT1 ZBTB38 TGFBR2 SCRN1 TUBB6 P3H1 EMC10 KPNA6 RASSF8

Column: media-4.xlsx-D_Full_melanoma_cell_states-Interferon_αβ_Response
Genes (283): CD81 SEMA3D RSAD2 COL6A1 IRF7 COX6C RHEB SLCO4A1 S100A4 ANKRD9 MORF4L1 HMG20B SNCA ATP6V0E2 ADI1 OAS1 GAPDHS ESYT2 FGFBP2 KCNE4 AKT1 HERC6 IFI44 RNF130 MT1X MAL BST2 CCND3 SPPL3 SORBS2 IFITM3 HPGD RAB32 NEO1 LOXL3 RPS12 ATP5PF HACD3 HERC5 EHD4 CIB1 DDX60 ANKS1A TOM1L2 SOX9 PDE4B RPS4Y1 SP110 IFI27L2 BCL2A1 KAZN PMP22 SCIN LGALS3BP SORBS1 QPCT OAS2 XAF1 TFAP2B EZR SYNM ATP5MK RGS10 SLC24A5 CSRP1 TPD52 ANGPT2 DSTYK CTSD MAP2 ABHD2 CFH IFI44L GTF2A2 S100B SLC6A6 GNAI1 SLFN5 GJB1 EIF1AY GSN TRPM1 TGFBI PDLIM2 SFTPC MSRB2 NDUFS6 PERP IFI27L1 CYCS ATOX1 HEXA SAP25 GMPR NICOL1 PLSCR1 MYL12A PLP2 PODXL2 CTSB POLR2L TYRP1 RUNX3 SHISA5 DPP8 DPP6 POSTN MX2 DPYSL2 MAPK8IP2 PARP14 IQGAP1 MT1F BMPR2 GNG11 CELF2 PKM ETFB RAB27A ATP5PO ANXA1 CTXND1 CSTB USP18 SNX9 MYH10 MX1 IGF1R ATP5MJ PRDX2 EMP3 BACE2 CRYAB LINGO1 CDC42EP3 CSPG4 MBP HTRA1 PCSK2 NFATC2 CYB561A3 BRI3 KANK1 SGCD TMED3 IFIT1 AOPEP IFI27 LRRC75A ARL2 TPCN2 MFGE8 MT1G VAMP5 CD44 SEC11A RPS17 COMMD4 SLC1A4 PRSS23 SOD1 CAV2 S100A1 BAALC CTNNA1 CMPK2 COL4A2 CISD1 VEPH1 YBEY SLC4A2 IL6R SLC18B1 HLA-E FMC1 IFIT2 MAP3K3 COPZ2 SCUBE2 RCN2 SAMD9L DNAI3 MTUS1 COX5A PSMA4 OAS3 MT2A PALMD TRAPPC6A TMEM106C PIGP PLEC C11orf96 PARP9 MRPL23 CD99 MFSD12 MMP17 SERPINE2 CAV1 CTSH CD9 TOMM7 LAP3 BSG NDUFB1 CYGB AGRN NINJ1 CD276 DTX3L EMP1 SMIM19 APCDD1 DDX3Y STAT1 PML PRELP FAM89A PLXNC1 GPX3 RPLP1 HR ETFA APBA2 S100A6 LSM3 DOCK5 ENPP2 HELZ2 IFITM1 ADCY2 C10orf90 ANXA2 MT1E RBM3 CALM1 INPP4B SLC9A3 RPS27L SEMA3C BMP2K ACSL1 DIPK1C PPM1K ISG15 ITPKB IFIT3 LY6E CKB CHMP1B SLC25A4 P2RX7 B2M CRTAC1 CAVIN1 MTHFD1L RETSAT TMBIM4 IL16 UBE2L6 SPATS2L ANXA4 PARP10 C11orf24 SPECC1 IFI6 MYO5A NPTN OSTM1 IFNGR2 FABP7 RAMP1 CST3 LGI3 NDUFB8 S100A10 VPS28 EIF2AK2 COTL1 UBE2Q2 IFIH1 PKHD1

Column: media-4.xlsx-D_Full_melanoma_cell_states-Melanocytic
Genes (162): SAT1 RPL6 RPS24 CHCHD10 RPS10 POLR1D RPL22L1 ALDOA SLC25A6 RPL36A RPS12 RPL9 RPS25 TPT1 ATP5F1D IGBP1 RPL39 RPL28 RPL35A FTL SDCBP TOMM7 CCT3 RPL5 RPS17 TXN IMPDH2 RPL27A FDFT1 METTL9 RPS16 RPL27 RPS4Y1 ATP5MC2 RPL35 CHCHD2 RPS19 BTF3 ATP6V0C CRTAC1 EEF1A1 RPL31 UQCRB GSTP1 RPS28 RPL36 RPLP1 RPL18 TKT UQCRH SCIN RPL36AL RPL26 FAU ATP5MC3 SLC25A3 UBA52 NPM1 RAN RPS13 RPL37 RPL7A HNRNPA1 PHB2 COX5A RPL13A RPS5 EIF3H RPL4 RPL17 RPS21 RPS14 RPS7 RPLP0 RPL11 FTH1 RPS9 ACTG1 RPS15 RPL10 RACK1 VDAC2 NME2 RPL38 EEF2 RPS6 PFDN5 RPL12 NDUFAB1 RPLP2 MIF MLANA RPS26 NSG1 HIGD2A EIF3F RPS29 RPL10A COMMD6 RPL14 ATP5F1C RSL1D1 RPS27 RPL22 NACA RPSA EIF3E COX5B LDHB RPS3 RPS27A RPS23 RPL21 HPGD GABARAP ESRP1 ATP5F1B RPL3 RPL7 AHCY RPL13 CLTA TUBB4A RPL41 RPS20 RPL23 RAB38 RPS2 CHCHD6 PABPC1 RPS15A COX7C RPS4X GAPDHS RPL37A RPL29 RPL32 RPS8 RPL24 RPL30 RGS20 RPL23A TRMT112 ALKBH7 RPS18 RPS3A RPL19 EIF3G RPL8 PIR RPL18A HINT1 SELENOH SLC25A5 EEF1B2 PEBP1 YBX1 EIF3K VIM DNPH1 RPL34 RPL15

Column: media-4.xlsx-D_Full_melanoma_cell_states-Mesenchymal-like
Genes (160): S100A6 BGN PLPP1 PGRMC1 TNC TMEM47 UBC RAP1B HTRA1 BAZ1B CSRP1 CNN3 COL1A2 LAMB1 VCAN TPM4 PBX1 S100A10 UTRN PDGFRB UBL5 LAPTM4A POSTN ITGB1 FN1 CYBRD1 TNFRSF12A FERMT2 PALLD CST3 ANXA1 CCDC80 ID3 STARD13 MDK TGFBR2 MAP1B PTMS CALD1 THY1 BZW1 PHACTR2 GNAS TPM2 ANTXR2 FXYD1 PRRX1 IGFBP4 PRSS23 COL5A2 MYL9 COL4A2 COL15A1 SPARC TUBA1A S100A4 ANXA2 NR2F2 RNF24 COL3A1 C1S NCOA7 QKI FOXP1 PMEPA1 IGFBP7 COL18A1 LAMC1 AKAP13 HMGB1 CFH HSPG2 COL5A1 LIMS1 H3-3B FGFR1 MGP RGS16 COL9A3 NRP1 PCOLCE FBN1 CTHRC1 GNG11 COL6A2 H3-3A LRP1 HDGF DCN CAVIN1 TOP1 NDRG2 KCTD12 IGFBP2 FBLN1 MRC2 GSN TMSB10 TXNIP COL6A3 SH3PXD2A ZFP36L2 MXRA8 LIMA1 AQP1 ITM2C MPZ COL6A1 ITGA1 TGFBI SELENOM ARGLU1 ITPRID2 LUM IFITM2 ATP2B1 ENG CCN2 LHFPL6 LTBP4 TPM1 PTN COL12A1 SPTBN1 PPIB RHOB AHNAK NFIB DEK SPRY1 PNRC1 JAG1 LGALS1 C1R RUNX1 TAGLN2 VCL CEBPD HIF1A SERPING1 TIMP3 UACA MATN2 PRNP TMSB4X ITM2B COL4A1 FSTL1 TIMP1 MARCKS MMP2 SH3BP5 COL1A1 PTMA EMP2 SOX4 CD9 FAM133B PMP22 TCF4

Column: media-4.xlsx-D_Full_melanoma_cell_states-Mitochondrial
Genes (114): HMCN1 TEAD1 ZBTB20 ROBO1 IGSF3 PTPRG ERBB3 ADGRG1 GPNMB NBL1 PFKFB2 PTPN13 TSC22D1 SPP1 DDX17 TBL1XR1 AP1S2 SPRY1 KCNJ10 MT-ND4L RNASE1 ATP1B1 MT-CO2 PRKDC OPN3 DST PKD2 ETV1 AEBP1 SLC44A1 GLG1 ATRX ENAH PLP1 CC2D1A MT-ND3 CTNNB1 PLCG2 APOE MGP GPRC5B NES PTPRZ1 ATP1A1 LSAMP IGSF8 MPZL1 HP1BP3 ELOVL2 APP CCDC80 KCTD12 NMT1 TNFRSF21 SORT1 HES1 ZFHX3 F2R TF CCDC50 CLTC TBX2 FSTL1 BICD1 ALDOC MEGF10 SNX22 DDX5 CEP85L CDH19 CHML CLIC4 TAOK1 TRIM2 MT-ND6 MT-ATP8 KIF13A TXNIP NFIA SYT11 BCAN CEP170 PTPRJ LPL ALDH1A1 PCDH7 MT-CO1 SORL1 DCT PRCP GPR37 ITGAV MT-ND5 PLAT LGI4 FCRLA CHL1 FADS2 HSPA1B MOXD1 EDNRB APOC1 PIGM AKAP9 SESN3 RBMS3 LMO4 NLGN1 CPQ ZEB2 ITM2B FRMD6 SOX4 UBL3

Column: media-4.xlsx-D_Full_melanoma_cell_states-Mitotic
Genes (584): TUBA1B KIF2A TCF19 MKI67 LSM5 LRR1 HNRNPAB SMC1A CENPF PEA15 FABP5 CASP8AP2 WDR76 TMEM14A NEMP1 HMGN2 CEP97 ACAT2 SPC25 CENPX EMP2 POLR3K REEP4 PRC1 KPNA2 MCM2 CKAP2L SNRNP25 H1-4 CDKN3 GGH AP2S1 DTL RNASEH2A PSIP1 CENPA KIF4A BRIP1 UCHL5 PCLAF TOP2A FAM111A CDCA7 TTK CEP135 UBR7 MAP3K20 CLSPN SNRPD3 RAD21 EZH2 CHAF1B FANCG DLGAP5 CEP15 MT2A RAD54L CDC25C DCTPP1 CKLF E2F7 HADH AURKB PTDSS1 TYMS UBE2C BUB1B STMN1 NUDT1 ATAD5 ICMT SGO1 COPRS ARL6IP1 CHAF1A POLD2 YEATS4 CENPL CDCA3 PTMA CNN3 NUCB2 TP53I13 C21orf58 CDK1 POLA2 CTPS1 BIRC5 MCM8 WEE1 TUBA1C RBBP7 ANK2 BOLA3 RFC5 SNRPF KIF2C FIRRM HEY1 IDH2 SKA1 TFDP1 BUB1 HAT1 HERC6 PRIM2 RB1 PSRC1 HDGFL3 BARD1 TACC1 GINS2 KNTC1 ORC6 HAUS8 UQCRQ HINT1 AKR1B1 NUP85 KIF23 SRSF4 CENPN CKS2 CALM1 PTP4A2 ASPM CEP78 PTBP1 PCNT GPR180 NASP GLO1 GJC1 MEA1 HNRNPF CDC25A PLSCR1 ALYREF MRPS11 E2F2 BRCA2 CNOT9 NFIC RBL1 POP7 PARP1 PPIA BAZ1B SASS6 H1-2 KPNB1 SMC3 IL1RAP ARL6IP6 GGCT LIG1 CCDC34 NDC80 DEPDC1B H4C3 KNL1 CCDC18 CSE1L PHTF2 POLA1 PGAM1 SNRPG TMPO SLC43A3 SPCS3 CDC27 PSMC3 MICOS10 CDC6 TOPBP1 RPA3 LRP12 NDC1 HMGB2 NEK2 SHCBP1 PLK4 PGP SMC2 UNG DEPDC1 H2AC12 RBBP4 SLC29A1 HNRNPA2B1 TES RRM2 MRPL37 LMNB1 SLC25A5 SSRP1 MMS22L MCM5 ITGB3 TK1 GPSM2 IFI44 RFWD3 CDCA8 LSM2 TMEM106C IQGAP3 SMC4 ATL3 USP37 USP1 CALM2 ECT2 SNRPD1 SNRNP40 CENPB GEN1 GMNN CCDC14 LMNB2 AMOTL1 ATP1B3 SNRPB DBF4 CALU LMF2 OAS2 NRM SMIM19 CHTF18 HJURP PRR11 FOXM1 CIP2A NSD2 CCNE2 CBX5 CD83 CKS1B KANK2 NDUFB2 LSM3 KIF11 MAD2L2 POC1A MASTL RIF1 ZNF367 MPHOSPH9 CCNA2 ZFP91 TPRKB HLTF TEDC2 MCM7 CENPH DHTKD1 SNRPA POLE UQCC2 KIF18B STIL CARHSP1 NFATC2IP IPO5 PXMP2 RAD51AP1 DNAJC9 SKA2 ANP32E DCBLD2 BCL2L12 H2AZ2 CSTF3 CDCA7L DNMT1 MZT1 ACOT7 CISD2 MSH6 PFN1 CCNE1 RCCD1 PPIF MACROH2A1 CENPE WDHD1 PLK1 ACTL6A NUP205 CDC20 PHGDH CASP2 MIS18BP1 CCP110 RPA2 FBXO5 PSMG3 FANCB BRCA1 TMX4 MYBL2 TTF2 MCM6 COX17 TRIP13 FAF1 CCNB1 CCDC167 HMGB3 RFC3 SRSF3 SRSF2 NUDT21 ANKRD9 CNTLN POLD1 XRCC2 THOC3 TUBB4B YWHAH TUBG1 RECQL4 ERH DTX3L ATP5MF DHCR24 LRRCC1 PHF19 CKAP2 FDPS MYO19 ANAPC11 PRKDC SLC25A40 MOXD1 CENPK GTSE1 HAUS1 CEP295 LSM4 ECM1 PKM POLD3 HMGN1 ZGRF1 ASF1B UBE2T MCM10 KIFC1 CDKN2D PSMC3IP SAMD1 DUT THOP1 CDCA2 EXO1 DHFR OIP5 EBP CENPW DEK TMEM98 DHX15 MCM4 SRP9 IPO9 ZWINT OAS3 CEP55 CDC45 PRADC1 H1-10 SKA3 RHNO1 FEN1 NDUFB1 ATAD2 HINT2 RAD23A WLS EXOSC8 E2F1 SAC3D1 ARPP19 BRI3BP TPX2 ARHGAP11A NDUFA6 KIF20B ELAVL1 MAD2L1 UHRF1 FOXRED2 CACYBP DSN1 HMMR CPAP HELLS BTG3 MDC1 ADAM15 FANCA ZWILCH XPO1 FANCD2 CMSS1 H2AZ1 SPAG5 DIAPH1 CBX1 ANLN GINS1 CENPM GINS4 BLM NCAPH2 PAICS NCAPH CMC2 CDCA4 TACC3 DONSON ITGAE ZNF519 COPS3 DAXX RRM1 VRK1 FIGNL1 KIF14 RANBP1 MELK PARP9 DIAPH3 XRCC5 RACGAP1 RFC4 SUZ12 MYBL1 ITGB3BP H2AC20 PKMYT1 CENPS SLBP TMEM97 CHRAC1 BUB3 RFC2 SYNE2 HNRNPA3 SAE1 IFI27L1 NUCKS1 MANF FAM111B SGO2 ATP5MC1 EIF4EBP1 PSMD1 HMGB1 RAN CDKN2C CEP152 DDX39A SPDL1 NUF2 NEIL3 SPC24 FH RPL39L NUSAP1 EIF2AK2 TSEN34 TUSC3 FBXO43 CHEK1 AURKA E2F3 POLE3 RMI2 FN3KRP CTNNAL1 TONSL PRKD3 HPF1 PBK TPM4 UFD1 SIVA1 ACYP1 RFC1 PTTG1 SLF1 CENPU PIMREG COQ2 EXOSC9 DDX11 NCAPD2 CBR3 RAD54B DSCC1 COMMD4 CCNB2 NUDT15 THEM6 RAD1 DTYMK NCAPG2 SRPK1 GMPS PCNA NUP62 KIF22 ANP32B UBE2S RNASEH2B FANCI TIMELESS SAP30 PIGX SRRT RHEB CTXND1 CIT JPT2 MCUR1 ESCO2 PRIM1 HIRIP3 CDT1 TMEM237 UACA CDCA5 RBBP8 H2AX MTHFD1 PAXX RAD51C PPM1G JPT1 RECQL TCOF1 CCNF RCC2 NBL1 SRSF10 NCAPD3 KIF15 CBFB NAA50 MNS1 VDAC3 PPIH PAQR4 MCM3 TUBB NCAPG SUPT16H ISG15 MTHFD2 TEX30 DYNC2I2 TPGS2 IFT25 DBI MIS18A CENPQ POLQ MND1 TUBB6 MXD3 SUMO2 RPA1 NT5DC2 PA2G4 AKR7A2 CCT5 ASRGL1 MSH2 SUGP2 FANCL HNRNPD

Column: media-4.xlsx-D_Full_melanoma_cell_states-Patient_Specific_A
Genes (1708): EGFL7 IPO5 PARG HMGXB4 CEP250 CADM4 CHLSN BRCA2 ACTN4 MIEN1 BID NTMT1 DHFR PCCB FAT1 RACK1 MID1 ETHE1 FKBP4 RPUSD3 SLC1A5 RPP25L SEC23A NAXE RIF1 CALM3 GALNT7 JAM3 PHLDB2 LMAN2 MRPL11 BCAS3 STUB1 METTL9 PRR14L TENT5B PHF23 WIPI2 ZFR RFLNB BDP1 MYBL2 ANTKMT CCSAP RNASEH2C PTPA TPT1 LYRM7 AUTS2 PMEL TUBA1B PRPF4 NOTCH3 SESTD1 ZNF581 MGAT5 TRERF1 TNFRSF21 EIF3B PHYKPL CNDP1 SIMC1 ITGA4 YJEFN3 KIAA1671 TET1 EHBP1L1 KIF5B MAP2K2 TEX10 NOM1 JAK3 SPART TBXA2R HABP4 NECTIN3 RAPGEF1 CLPTM1L RFK SYNE2 RMND5B UFSP1 GAPDHS CENPN NME4 PSMD2 PYGL IWS1 GAA PCLAF TMEM121 CINP SF3B2 RPL9 FAM20B NOL8 CCNB1IP1 NME1 E2F6 IL11RA NUP62 SDK2 KIF3A AKNA BOD1L1 NANOS1 TESC YY2 RPL15 FCER1G IGF2R TST NDUFS3 CKS1B FBL AMOT HSBP1L1 C1QTNF4 MCC PAPOLA RAB6B CDCA7 MZT2A GOT2 UBE2Q1 NEDD4L PHB2 PPIC ADGRF5 EIF4ENIF1 FBXW2 MACROD1 PHLDA3 OBSL1 PRMT1 FANCI GYPC ZNF428 DNPEP NFATC1 SSR3 UBE2L6 PRTG RNASET2 IRF2BPL SYAP1 HNRNPF NACC2 HNRNPH2 EPB41L2 PMP22 UQCRFS1 SRGAP2 WASHC2C NCBP2AS2 GTF3A PLCG1 GPRC5B EIF1AX AFDN FHL2 TOR4A TFRC FAH MRPS7 TSR3 PIM3 ARPC1A ATIC HMBS LRG1 TMEM106C MMP15 ZC3H18 UTP3 ADISSP RASL10B ORAI2 PPA1 HDAC10 MCM5 IMMP2L NLE1 MICALL1 DUSP5 COL11A2 RTRAF NTHL1 KPNA3 PRKX SH3GLB2 BAZ2B LRP6 IPO4 MCFD2 KLHL6 ZBTB46 SLC38A1 PWWP2A BCL9L ZNF37A PPP2CA LRRN4CL PDHA1 SNW1 CCT5 TUBB2B GALNT1 NQO1 DBN1 FASN RABEP1 NYNRIN BMS1 PHIP MYLIP IMMT CTCF ZNF580 TOPORS PRKG2 TFPT PSMB6 KLHDC8B SURF2 DOLK EIF5A MTHFD2 SEMA6A HEATR1 CYBA JUP JMJD4 EIF4A1 GRHPR WDR13 NAA60 OSBPL1A L3MBTL4 RRP36 ATP10B PELP1 ANP32B ELOVL6 TNS3 CHD8 PAIP1 FEN1 B4GALT1 RARS2 PSMD7 BRD3 MINK1 PYGB FMNL2 PSIP1 CIB2 MYG1 MSANTD4 CSPG4 RSL1D1 ZNF496 CHD4 B3GALNT2 ATF4 SFXN4 EVL GINS2 PLTP TRAP1 ZDHHC3 OSGEP SEC11A DKC1 RAB3IL1 EFNA1 PPP2R3B TMEM120A ACAA2 IGDCC3 WBP1L ALDH9A1 SHROOM3 AVPI1 SCO1 KCNJ12 ARPC5L POLR1E EIF2S3 MGMT ASAP2 EFHD1 CNTRL GTSE1 STOML2 FAHD1 PAICS PPIF MCRIP1 RPL14 COL18A1 NRP2 OAF CDC25B SPG7 STX8 BARD1 OGFRL1 MTA3 USP11 WDR11 EXOSC2 CDCA7L CLTA COA8 RARS1 ANXA11 RPL12 SULF2 DLG5 TPX2 HIF1A DNAH14 M6PR CANX COL6A1 POP7 CREG1 CBLN1 DNAJB12 CDC42EP5 ERVK3-1 KIFBP TMEM41A FBXO17 DPP7 UBQLN4 PPP1R14B ZNF43 NPM1 LAMA1 DMAC2 MLH3 CYB5A RPL7L1 CPVL ODC1 SEMA3F TIE1 FBXW5 GOLM1 ITGB1BP1 PGF TLN1 TBCD PGAP6 ZNF33B HDAC7 COQ8B PRCD ID4 ZNF608 TSHZ1 PLEKHG3 SORBS2 RBPMS2 FANCA CAMSAP1 RPL13A MCM6 SAT2 TPST2 CHD1L TOMM40 ZNF182 TLCD1 ENC1 ATAD2 SERPINF1 PTP4A3 FGD1 RPL18A SPDL1 FXYD3 VARS1 DSG2 DUSP15 CPAP NOLC1 PSMA7 RARG ECH1 PRPF31 ARPC4 EIF4G1 NUP210 EYA1 DTL ZNRF1 PBX2 PPP6R1 TMEM223 ARMCX6 KIAA1191 GDNF ZNF8 JTB DCPS CCND1 RNF216 FUZ A2M NEMP2 BTK HAX1 SGO1 REV1 PKN1 TIMM50 ITGB3 NUDT5 CSNK2B CRELD2 RAB13 ACTN1 MRGBP RBFOX2 EMG1 KDM5B SMS SYNCRIP TGFBRAP1 ZNF880 PHAX CYRIB GRK5 PRKAR1B AMIGO2 SRRM2 RHNO1 SINHCAF THOC5 TMSB4X PLEKHB2 UROS ADRB1 C1QTNF3 CTNNAL1 MCAT SULT1C2 NKX2-5 SMARCC1 NDUFB8 UXS1 WDR43 KIF20B BCR NHP2 RAB5C RPS2 EXOC7 PANK3 SURF1 CD68 PRR5 TNKS2 PAFAH1B2 EHMT1 IER3 BBLN METTL8 MYL6B GCSH UBTD2 MRPL55 C1orf115 RAB17 NME6 VGF AKAP12 TBC1D1 GIT1 HMGA2 MOK CAST TRIM24 P3H4 CXorf38 PUDP CSE1L DLG1 MCM7 CBL SMC3 DEPP1 ZEB1 APLP2 SOWAHC MDK MAPKAPK3 FNBP1 GPATCH2 HDLBP CSNK2A2 PRKD2 HSPA2 PCLO CA14 PGLS WNK1 GYG2 LAPTM4B MYH10 GPR161 NRBF2 PDCD11 SMG6 GEMIN4 CHTOP TOMM20 PITPNA RUVBL1 SULT1A2 C16orf89 SH3PXD2A FKBP8 DENND4B SH3PXD2B JPT1 P3H3 ARFGAP2 DALRD3 TMEM255A TMEM160 H1-0 RRP1 CCDC82 PEX6 STK10 ZNF672 DOCK1 CASK ATAD1 RECK MOB3B ENPP1 XPNPEP1 PCGF2 XTBD1 SDHAF1 ADNP2 AMDHD2 PGAM1 HAGHL MCM3 ARHGAP28 CCR10 RTN3 VPS53 MRPL58 DEXI ZNF518A MED6 SOBP UBAP2 ACSF3 PPAT PM20D2 JAGN1 PCBD1 ACO2 DCTPP1 AIF1L KRT8 ZNF853 TSEN34 TRIM28 RESF1 CPSF3 ARSL KAT6B DNAJC25 ARPC2 CHST15 ANKRD13D PTGES3L RRP1B SLX9 SPNS1 FGFR1 TRAPPC1 FOXC1 PTGES2 YBX3 ATP5PO RUNDC1 RBCK1 FMN2 CPNE8 SRPK1 FARP1 ITPRID2 NFRKB TCF7L2 MYL5 ZFP62 MGAT1 NOL4L GHITM MCRIP2 DDAH2 GPR158 ORC6 LAMC3 TSR2 AKAP6 BCL7C MAP4K4 FUOM TUBGCP2 EXOC3L2 GXYLT1 JADE2 STXBP6 ZPR1 SMIM1 CPM PRDX6 MBOAT2 FBXO45 BNIP3 SLC19A3 UBE2F CCDC85B CNDP2 RFXANK VOPP1 DGKD SELENBP1 NOX4 SOX8 ZNF274 SMC2 TTLL4 HAPLN1 GGPS1 SS18L1 ENTR1 MPZL1 HSPA5 EIF4E2 EEF1E1 PRR7 GTPBP6 DUS1L AARS1 EHD3 NOA1 ACTR8 SNRNP25 BABAM1 PLIN2 EPB41L4A ERCC2 CENPK CEP57 CAPN15 ENDOV ENG ZNF765 NT5C RNF20 WWTR1 HMGA1 CABLES1 UBXN1 APOC1 CLTB SERPINE2 NTPCR AFAP1L2 NEDD9 FLCN ARF3 KIAA0930 PAPSS2 METTL13 HIGD2A GPR143 RABEP2 NDUFS8 KLF3 SAC3D1 TSPAN17 ZFYVE21 SPATC1L GSTZ1 LONP1 UNC13D SLC43A2 CDC42BPB MLLT11 GFUS S100A16 NXN FIBP DLGAP1 SHISA2 TBXAS1 TSPYL2 SNRNP200 ANKRD11 TTYH1 WDR46 STK25 BAG1 MAPK9 PDLIM3 PDIA6 TP53 C14orf132 EEF1B2 INKA1 PBX1 LIN28B SWI5 ACTG1 LARP6 CCN2 TBL1X POLR1B YEATS4 TRUB2 SLC44A2 AHCTF1 FASTK METAP1D FBLN2 RPS3A F2R FOXN3 PPP2R2D PSPC1 COMTD1 TTC39C NUDT8 PTP4A1 MERTK SMIM7 HPS1 SMYD2 MAP3K12 TATDN3 LDLRAD4 PPP1R7 OXLD1 BAHCC1 TRIO ETS2 PRELID1 COPRS TXLNG SLC48A1 NHSL2 FOXRED1 EIF3A IGF1R ZFTA KIF17 TENM3 ADCY1 KXD1 PDLIM2 POLR1G CARD10 NSD1 IKBKE FOXK2 EIF2S1 TMEM176B ETNK2 UBE2R2 HIC2 EI24 NBPF15 MCM4 OTULINL ST3GAL1 CHD1 BRI3 TMED9 IARS2 PRPF40A MTX1 TGFB1 FHL1 ZNF714 SLK ZNF331 RANBP1 KPNA2 SNX18 ARID3A DGKZ ATP6V0A4 ARHGAP5 TMEM203 MRPS2 ZBTB43 RABL6 HSPA4 PARL ATF5 RNF26 OBSCN CCM2 GMPS CTDSPL TXNL4A TAFA5 NAA50 MRPL21 GLUD1 SETBP1 ZFHX3 ALDH1A1 TNFRSF1A SQSTM1 DICER1 MYO3A CTSC PSMG1 ZCCHC24 EMC6 ZNF587 CDC42EP1 SLC50A1 ISYNA1 DDIT3 SAV1 RPS20 ITM2C CPXM1 HOMER3 ARL10 SLC2A4RG COL14A1 GBA2 PRDX4 SET AKAP1 SSRP1 KBTBD6 UBAC1 TM7SF2 ITPK1 EEF1A1 PEMT FAM120AOS KDM5A ZDHHC12 POM121 PLCB4 ARHGAP42 RPL19 ARMCX4 ASPM RAB34 YOD1 NR6A1 RAB15 CMTM7 RNPEPL1 IER5L E2F1 MPST HSP90AA1 ACBD6 AGA SCCPDH SRFBP1 MRPL12 TGFB1I1 MRPL34 IL17D PLXDC1 CES2 TCF7L1 MRPS16 DCUN1D5 ARL4C DHX32 ABHD14A VEGFB PSPH TMEM123 TPD52L1 TNFRSF4 PLAAT3 TLE4 GPSM3 NETO2 PAXX MAD2L1 JPT2 TNIK LCP1 LAMTOR2 ATG101 RASSF2 CLMB NPDC1 CNTNAP3B TUFM PGAM2 ZNF511 AP2S1 DSC2 ZNF641 RPSA TAF15 CEBPD SHMT2 BIRC7 ATXN10 ETV4 POLE4 TWNK BAX ATP5F1B EMID1 YDJC MTPAP CBX5 DAB2 OXA1L ZNF524 HSPA12A QPRT TMEM141 CSF2RA KIF21A DGKI LMNB1 DNAJC9 IER2 ECHS1 C11orf96 CLCN4 PNN SSBP4 VCL CNPY3 SDSL C1QBP VSIR TIMCC GGA1 SOX6 CAD MEX3A TNS2 RHOBTB3 MVB12B HEBP2 ARG2 ENDOG TBC1D9B AFAP1 LITAF EIF3L CTDNEP1 ZNF787 CENPH CAPN1 DEF8 CAMK1 TSPAN14 PLXND1 NTAN1 PRMT2IP LAMB1 NDUFB11 ANKH EML4 JAG2 MSN TTI1 URI1 PPP2R5C ORAI1 CASP8AP2 SLC2A3 XPO5 HMGN1 TMC6 N4BP2 MIS18BP1 G3BP2 RPL8 ENO3 EPAS1 CDV3 AKR1B1 KIAA1217 STAT3 FNBP4 VPS35 SLC7A1 CNPY2 HPRT1 VDAC2 SYMPK TCAF1 HSDL1 CTBP2 RXRA CCT7 SERPINB9 LAMB2 H1-10 BEX4 EPRS1 KCNMB4 ANP32E NBDY SERPINA5 TEX15 VPS51 SUSD5 SFXN1 ZNF281 COTL1 GUSB RPL29 PPP4R3A ZNF567 RPUSD4 DNMT3A PLEKHB1 HSD17B14 ZDHHC4 GALT DENND10 SGTB ITGA9 EEF2KMT PEPD ZNF667 MAP3K20 ZMIZ1 SMC1A TSPAN6 ALDH7A1 SELENOP CX3CL1 DOK5 ATP1B3 FUNDC1 GEMIN7 RAB29 COX7A2L ERCC1 UBE2S BAZ1A AP2A1 FZD9 WAC RETREG1 MGAT4B COL6A2 POM121C EFEMP2 IGBP1 ACSL3 MMP11 GRAMD1A LPCAT1 DCXR FNDC5 CCDC57 CERS1 CTDSP2 SLC5A6 PSMD8 BORCS8 DNAJC21 DDX50 SYNJ2 ALDH1A3 RNASEH1 BICD2 TOP1MT ZNF134 TLK2 TSNAX HIP1 PCOLCE ZNF551 HSPD1 C1orf35 GTPBP4 DHRS4L2 SLC2A11 SNF8 BRCA1 CREM FXYD1 GPR137B CENPF MOAP1 SMUG1 ABCE1 CAPN2 RPA1 TMEM98 SYS1 ADRM1 TRAPPC4 B4GALT7 WWC2 ACVR2B DNAAF5 IMP4 CCNG1 DDX42 SLC25A6 TOX4 BRD4 CUEDC2 FXN TLK1 NEK6 GGA2 PTPRF ALCAM ABHD14B COX4I1 RGS10 TPM2 ELAC2 ASB9 CDK12 DNAJC1 GSPT1 GON4L DDX21 CDK18 SLC7A4 C2 TK1 KDELR1 WASF3 EVA1B USP9X LPGAT1 FAF2 PACSIN2 NIP7 ZBED1 MAP3K11 MAPK12 NREP GAMT AARSD1 VASP TKT NCBP3 WFDC2 PDGFA MRPL9 CBX6 SH3KBP1 RDH8 FAM89A FBXL15 RPS11 ETFB TGM2 ESD USP51 PMPCA DTYMK TIMM22 PRRC2C HADHA GRK6 ACO1 HK1 NBPF19 DCP2 AGAP1 MED28 ABHD8 VPS26B MRNIP MRPS25 PCYT1A RGS16 DGKH GIGYF2 TOP2B GDF11 BCL2L12 STRBP NUCKS1 CCAR1 EXOC3 NAA15 ASB2 NPAS2 SUPT16H IL6ST GLRX3 ZNF766 IRS1 PARP1 CAMK4 SACS SIVA1 MICU1 OFD1 NR1H3 OS9 CRK CCNB1 PDLIM7 TMEM91 PWWP2B PPDPF COPZ1 ARRB1 LCTL MLF2 PSMB4 PHC1 TUSC2 MLST8 HIPK2 TSR1 CNOT2 ATP11A NT5DC2 SEC23IP SULT1A1 GLI3 GOT1 WNK2 ZFX THBS1 COL9A1 MAGEH1 ZNF91 IMPDH2 NPC2 TLCD3A ZFTRAF1 PKDCC UBB VCAN IGFBP4 EXOSC7 TOPBP1 GATAD2A VPS26A ZRANB1 WDHD1 EXOSC1 AIMP2 HDGF UBN1 CCDC8 PPHLN1 CMTM8 SMIM10L1 NOS3 FKBP10 REX1BD PLXNA1 WDR45 AP1S1 SLC19A1 HSCB ENAH SEMA3A NELFB SVIL MPG PRICKLE1 RAB4A SH3BP1 EIF4B APEH ZNF160 FGFBP3 DBF4 GRB10 HAGH ASMTL ARHGAP22 EIF5 ANKRD26 CMAS BAG5 EPN2 RPS3 RPS6 ABLIM1 TIMM8A RFC3 PHF19 FBLN1 JDP2 LAMTOR1 OPHN1 TF MIB1 DOK1 DDX41 CACUL1 MRRF RHOU HCCS TRIM51 FXYD6 PXDN SETD2 YLPM1 EEF1D NOP53 TAF9 ITGB5 CARHSP1 PHLDB1 DIAPH2 USE1 SDF2L1 QDPR DERL2 SNX8 IDH2 SALL1 PLXNA2 RPL4 RNF7 KLHDC4 RPL7A TXN2 POLDIP2 SMARCA1 TPM1 NRIP1 CMTM6 PDK4 SLC31A1 PHGDH COPE SH3TC1 RGL2 CTPS2 MDN1 NACA ARHGAP21 LRP3 PRXL2A RUFY1 NFX1 BOD1 MRPS26 ZNF618 OGA NUCLEOLIN RNF207 GSTP1 SLC38A7 SCAF11 PTGR3 NCKAP5L TIMM9 MMS22L PSAT1 INCENP ROCK2 MED11 FKBP11 GFER SHLD2 ARHGEF2 GTF3C4 HYAL2 PDXK ENTPD1 UBE2O PARVB HDDC3 RPS9 IVNS1ABP RIOK2 SEL1L SLF1 KCNH2 CAPN5 PDCD7 SLF2 ZNF813 RENBP LDAF1 GTF2F2 SLC25A39 PHYH SLC35D2 STRA6 RPS19 GLRX5 UBE2M YY1 LRRC4B POLR1D TLCD5 TRIR TTC19 LIMA1 TACO1 RNF214 SCAND1 MPZ RPS4X DDX3X CCDC88C HERC4 NELL1 CCNY ZNF609 DMWD PMF1 FTL CFI CDK16 RPUSD1 ZNF385D CIZ1 LIMCH1 ANKRD36C NR2F6 TRIB3 SMARCB1 HPN JARID2 COL9A3 WTIP MIEF1 DIPK1B RPL3 PIH1D1 CNOT6 CFAP68 SPIN2B EBPL KMT2B FTH1 AGBL5 AIDA TIMM17B RPL7 PEG10 PICALM METRNL COL5A3 AIP HTATSF1 ATAD5 FERMT2 RRAGD SHROOM2 DHRS2 DLL3 LCOR MIS18A GAL GTPBP3 LDHB RASAL2 XRCC6 TMEM183A SLU7 MAGED2 ERAP2 ZNF579 CCNI RANBP17 COL11A1 MZT2B MGA TM9SF3 SLC7A11 COMMD7 SIGMAR1 ACIN1 CEACAM1 PACSIN3 GPSM1 UBA2 MARK4 KRT18 LMO3 SMYD4 CLCN5 PHB1 MXRA7 REST IFT54 MMS19 ZNF33A LRFN4 SDHAF2 METRN GALNT2 STT3B RPL10 GPCPD1 CDT1 LOXL4 IMPA2 VAV2 CHMP4A NSL1 MARVELD1 DPH3 LBH SNAPC5 PLCXD1 XRCC2 RPL10A RCAN1 FSCN1 BLTP2 RAB11FIP2 BAMBI XPO6 TP53I11 CALR BORCS7 ITGAE PDZD8 MCAM KIF1C RANBP2 CREB3 METTL26 HES6 PGP IFRD2 COX15 ECI1 CCDC112 TRAPPC2L LRRFIP1 EMC8 NDUFA9 APOE SFRP1 FES WAPL CCNJL ASNS TMEM167A ABCD4 MYO18A KIF2A MXRA5 NNT SOD3 LTBP1 CHMP2A TRIM71 ZNF587B TIMELESS IQGAP2 MTIF2 USP10 DDA1 MRPL43 RPS5 LPIN2 AGT PPP1R14A GANAB MPRIP ALDH1B1 APC MYOC SAMM50 APRT CPNE1 HOXA5 IGF2BP1 TUBG1 SH3BP4 NCS1 CCDC144A THAP7 SELENOW CMBL TBX3 SMOX MRPS12 CEP350 ITPKB CTU1 FLNA MYO1C STC2 VKORC1 IDE TOMM22 ERC1 FADS1 ITSN1 SLC39A10 PATZ1 CHEK1 FYB1 GSPT2 ISOC2 C1orf21 CRLF1 BRICD5 SNX5 MAPKAPK2 H2AZ1 HELLS ASIC4 LAMC1 SLC25A11 RRP7A ATP6V0E1 PARD3 MBTPS2 SPAG7 MDH2 POLR3A NPM3 SLC26A11 MTHFD1 NECTIN2 RPL13 VDAC1 RBBP7 AKAP8 GALE ATP5F1A TEDC1 FCGRT LYN EIF3E DENND2A ANAPC1 ANKLE1 MRPS27 BIN1 PRDX5 HNRNPAB ERGIC1 NT5C3B INPP5F TDRD12 CHD7 NBEA ATOH8 PREX1 RPS6KB2 PPP2R5A LDOC1 AHCY ACP5 GRIPAP1 ARPC5 SLC39A4 CHCHD10 SNCB TMEM268 SYNJ2BP USP7 TRNP1 RBM10 ING2 PPP1R3C NMU RPL18 ZNF544 PPRC1 RPL39L FKBP3 ATP1B1 IGHMBP2 CCDC137 TPGS2 ARCN1 PSMB5 PTGDS SRRD AXIN1 GSTO1 RPS16 ECPAS PCNT EPB41L1 EIF3K
